Gene lists read by software from the paper's tables and supplementary files (Rummagene). Names were converted to human gene symbols, whatever the organism studied; row order is not kept.

Genes (1128): CENPV CCDC167 INAFM1 TNFRSF10D PKD2 CRLF1 PREX1 ZNRD2 SLC1A3 PPRC1 PORCN BMPR1A MTMR4 R3HDM4 ERI1 CDH4 NMNAT2 SLC35C1 APPL2 CDK5R2 ACVR1C HERC4 CRCP ATRX TFPI2 MNT HOXD8 TBX15 ERICH1 C12orf56 EBF1 FGF13 GRAMD2B GPSM2 GNAI2 SLC2A5 LAMA1 PLA2G12A ASPNAT B3GLCT WNT5A GAPDH CSGALNACT2 GPR62 NMUR1 PALLD SYVN1 GIT2 TRIM33 CDKN2C DZIP1 DDO FUCA1 REPS2 LTA4H ZNF343 EHD4 ISLR CRIM1 MAL2 ACSL1 OLFM1 TFDP1 HMGCS1 DUSP14 TMEM69 TMEM237 CBX4 DKC1 CXCL12 FGFR1 TSKU SFRP2 TENT5B TMEM120A APLP1 DPY19L1 ANKS3 RND2 GRK5 MAN1C1 NRXN2 ABHD1 CAD CCNA2 LTBP3 ALCAM KRT7 CDCA8 ADORA1 MTHFSD SQSTM1 NFIA USP24 SEC14L1 SPHK1 SF3B2 FXYD5 ACAT2 KIF1B RHOC ZNF74 MICA BTAF1 ATAD5 ZNF324 IVD FLNA RRM1 H2BC11 HNRNPA0 CD46 CACHD1 SLC7A1 TRIM27 RBP4 CABIN1 PRRT2 ADARB1 PDLIM7 CTTNBP2NL ABCA3 PDXK GFRA1 ADPRHL1 COL6A1 AP5Z1 OAF GSTO2 RPUSD1 CDH15 BUB1 ITGA7 NPC1 USP10 C9orf50 RAB38 SLC5A6 DHX33 GALK1 ZDHHC14 GPX4 ATP6V0B ANKLE2 MYOM1 ARL4D NAV2 RPS15 SLC6A15 SMAD7 SLC35D4 TNFRSF21 RPS7 STOM DGKI MLXIPL SLC48A1 EFNA3 PDLIM1 SNRPF SH3PXD2B NRIP1 NAPRT JAKMIP3 DUT NTNG1 SMARCC1 CEMIP2 RCOR2 SLC16A3 CCDC34 H4C5 CEP85L C12orf75 PXDNL CCNB2 ORMDL3 PTPRK PMP22 NRP2 SNCAIP NFKBIZ SAMD14 SNRPA1 ATP5IF1 HERPUD1 MCM5 NTAQ1 ANTXR1 CYP26B1 IRX3 PCNX2 FSCN1 LYPLAL1 SLC22A4 EVA1B STK10 PARM1 DTX4 PIK3C2B TGOLN2 MECR PPP2R5C SLC44A2 SAAL1 PTBP1 MTERF2 COL18A1 RRM2 RET CS METTL26 BCL11A ITGA3 MEIS2 ROR2 SAMD4A BUD31 HMOX1 MRGPRF KCTD12 KLHL29 PGM1 ELOVL6 ILF3 GPC4 CDC42EP3 LEP LTBP2 CHRDL1 PCBD1 ATP2A3 FANCA EXOSC9 BCL10 CLYBL FSTL1 DHX37 ADAMTS9 SIRAL2 STX1A MFAP3L SPC25 NOTCH3 CD9 MTMR14 CHST10 C10orf90 PPARGC1B STK26 MFAP2 MSL3 RNF126 ID3 MLKL PHETA1 NT5E PPP1R9A MSRA RAI1 LMO4 ATP11A DTNB RBBP8 OGFOD3 CENPM CHST14 SPIRE2 USP1 PLD6 SMTN MEF2D NOS3 GABARAPL1 RRM2B ERBB2 GLRX2 BBS9 FAM43A RGL2 RLIG1 TMEM143 RCN3 STAG1 LRRFIP2 SLC25A42 NRSN2 TRAF2 PDLIM4 ALDH2 EIF4A3 SLC25A37 FASN METRNL ECH1 CLIP2 FHL3 FBRSL1 STC2 RBP1 MYL12A CD47 SLC22A3 NEK7 MAGI1 MRC2 LIN9 KIF26B CA12 MAN1B1 HPRT1 C15orf61 SLC2A4RG NLGN1 KRI1 SIVA1 COX5A AKR1B1 SYDE1 NTM ADAP2 SIRPA PFKP CFAP97 SPEG AKAP13 ADCY4 PPP2R5A STARD5 DTYMK MAPK8IP2 PRDM1 RUNX1 DTX1 ARHGEF10 PRKACA RASSF1 CAPN2 RBM38 CLDND2 SVEP1 OXCT1 CPT1A DPYSL4 DONSON LAMC3 GNG12 HEXB DHDDS CCSER2 OLFM2 DNAJC28 ENAH PYGL ACBD5 FECH UBC FNDC1 TGFBI SCD5 DENND2B MASTL SEC16A PDGFRA NCK1 SLC44A1 SPAG4 CHST3 LRP1B BCL2L10 OSBP2 ZBTB7B FIBCD1 DFFB PRPF19 ANTXR2 B4GALT4 FKBP11 PRR5L SHROOM3 RGS7 AOPEP EBF3 PROSER2 WWP1 SLC10A7 LITAF CRYL1 MANBA CACNA2D4 TPD52L2 PHC2 SIM1 SLC2A6 RTN3 APOE STEAP3 OPLAH HLA-A NADK DCAF15 FBXO10 HSD17B4 PCNA THBS2 WAPL MAN2A2 COL16A1 LRIG1 GATA2 CLBA1 CA13 HMCES GLIS3 SMAD6 MND1 DLGAP4 TRIOBP KLHL21 DYRK1B ZC2HC1A GPR37 COQ10A PLXND1 AFG1L SLC25A33 BEND7 BDNF SERTAD1 HCFC2 APMAP ELOVL3 GDE1 PCCA ZNF135 NFE2L3 NDC80 CMTM6 AHR EMILIN1 SUGT1 COX17 ACOT7 SLC11A2 PSMG4 MT1F PTPN22 MSN SLC9D1 FEN1 RAC1 SEPHS2 TTC12 TMEM164 EFCAB6 MRAP CASZ1 RPL5 GLI2 TBC1D16 ACO1 TRERF1 VKORC1L1 POLR3C ECE1 PPM1H OPCML CEP55 MGAT3 MBP CBX1 PTER DCBLD2 VAC14 PSKH1 SHMT1 ZDHHC8 APCDD1 TMEM144 GADD45GIP1 MAZ NCKAP5 TSPYL4 CPE DKK1 RAB23 TNS3 ELOVL5 CERS5 CANT1 MAP4K4 VOPP1 SSX2IP UFSP1 WWC3 DNHD1 FHL2 JUP UVRAG ADAM17 RFESD PPP1R12A TBKBP1 MKNK2 DTWD2 CYFIP1 CLPTM1 BCAR1 KITLG ATAD3A AP3B1 RNASEH2B TUBB3 PSMC3 VASP CLK2 SYNGR1 GBGT1 IDS ASPHD2 EHBP1 CKAP4 SCN9A RADX THSD4 ACSS2 DHRS12 SCUBE1 BOC PRUNE2 FNIP2 ABHD17C COL5A1 SOBP ABCC10 UBE2S AP2A2 FBN2 CAPZB FIGN NECTIN2 UST PLEKHG6 CLSTN1 ATL2 FXYD1 AGPAT5 PRKCA PERP GTF2I MAP3K8 FGFRL1 HIVEP3 SLC45A1 ERBB3 ACOT6 GJC2 BCL6 SSTR1 ODF2L C12orf57 TLCD4 COXFA4L2 BARD1 IQGAP1 NOP53 FLYWCH2 PFN1 MMP14 MYO10 SLC4A4 SPINT2 HDAC7 TNFRSF1B ZNF668 TRIB2 SCARF2 SRPK2 PRDM4 RHOBTB1 AGRN RAB11FIP3 UBP1 TOLLIP SYNRG CHTF18 PMEPA1 RNF220 FN1 ZC3H4 DIRAS3 ABHD6 ZBTB20 TPI1 NCOA3 USP33 GCOM1 LRRK1 ZFP69B MCL1 NAMPT RUNX2 THYN1 TMEM50B HDAC4 SLC7A5 MICAL1 ABCG1 ANKRD52 PRRX2 FLRT2 NOC3L PLXNA1 MCOLN3 PTMA TRIP10 TSC22D1 PML GAS1 IRS1 NEXN FANCE TNFRSF10A LEPR SDHA SMCO4 OTUD5 PTGER1 PARVB HLX NCAM2 PTHLH LTC4S OSR2 BCAT1 SLC7A14 KCNMA1 MXRA5 RELL1 VAMP5 RNLS SGK1 SPTBN2 GPC3 SGMS2 NHLH1 PRR7 IDH1 KCNB1 STT3A BIN3 C14orf180 GJB2 AIFM2 ADRA1B POTEF CA5B EIF5A2 RAB33A MMP15 CDK17 RBMS1 ARHGAP23 CCDC69 REXO1 SCAMP1 THOP1 KIF11 ADAP1 SLC12A6 KLHL35 STX11 NUP85 TLE2 RAET1G HILPDA CDC42EP5 VAV2 NHP2 BCOR EHBP1L1 PLPPR4 KCND2 STK40 MKKS MAOA GPX3 QDPR NCOR2 DLG3 HSPA4 ENOX1 GLUL CRABP2 SRFBP1 FANCI DIP2C DUSP3 TMEM87B WNT5B KCTD5 ASAP2 RNF212 EMP3 RPS6KA2 SCP2 CHD3 FPGS ANO10 DUSP11 ITM2C PRR16 CSTF3 BMS1 RTTN TTLL7 LSM2 FXYD3 SH3PXD2A LASP1 ABR KATNAL2 CDR2L F10 FKBP9 MTARC2 DKK3 SPRY1 CTSB FBL C1orf115 PPFIBP2 SDAD1 COL4A2 PITX2 PANK1 DUSP23 PHGDH SCMH1 SLC19A1 PRAF2 SORBS1 HNRNPM CHD1L RASA2 TDRD7 SPATS2L WTIP NXPH4 RIGI TBX2 PPIF MEX3B TWIST2 TRAF6 GPT CDO1 MOGAT1 TMEM50A WDR76 PSD3 CREB3L2 CEP164 FANCC PEBP1 FAM219B TMEM91 PRMT5 RASGEF1A TEAD3 GATB ASPSCR1 FRS3 ELF2 MEGF6 CLCN7 FGF2 DYNLT5 IFFO1 IRF8 TRPM4 PMVK GSTO1 PNRC2 DOCK1 ACTN4 VASH1 YWHAG PAIP2 PPM1B NDST1 SLC9A3 UXT ASCC3 EPHA2 MSC CTHRC1 ADAMTSL4 MYB ADRA2A EDNRB RAB29 MARCHF2 WASF2 LIMK1 ZNF827 CHKA RRAGD ABCB9 LSS ZNF219 CEP70 NDN RPL8 CENPF PTPN14 MYL5 SMARCD3 NXN CCDC74B CTNNBL1 TNFAIP8 MT1X COL12A1 PPP1R13L TMEM44 RPLP1 ZNF469 STX2 CSMD2 TKT CHPF TRIB1 PIP4P1 KCNK2 HOXC4 MAPRE3 ZBTB16 SLC15A3 HOXB3 HEY1 AK5 SPRED2 ERLIN1 GAR1 KPNA2 SREBF1 CHST7 PI16 CRLS1 SLC35B3 BEGAIN NANS F8 COL5A3 EZH2 FBXO25 IGFBP6 PLXNB2 LPCAT3 THEM6 RARA ZBTB42 ACAA2 ST3GAL6 ITGA11 MSI2 SPOCK1 RBCK1 MAGED2 CTDSP2 PDK2 CYBA LTBP4 FAM107B NCAPG2 C3 EFHD2 USP48 ADCY3 ABCA1 RNF19A EYS NAA16 POLD3 RFLNB MRTFA HEG1 EFNB2 ADGRV1 MID1IP1 POFUT4 NRN1 GLCCI1 TOMM34 NPR3 NDUFAB1 SURF6 NR2F1 PPP6R2 FBLN7 HEATR5B LRRC32 OSBPL6 EHD2 TSPAN9 COBLL1 COLEC12 WDR1 S100A11 GYG2 HMGN1 TNFRSF12A STK39 SGTA TSHZ2 MYH9 FMN2 INTS6 NELFB GYS1 CDH11 DDRGK1 THRA NDRG1 TSPAN13 FAM89A DOCK6 TNS2 WDR70 EFNB3 MCM10 STXBP5 MAP3K3 RREB1 PLCD3 TSPAN3 TXNRD2 SLC29A1 HNRNPR ASAH1 GNB2 EVC CALHM2 MAPK1IP1L GLYCTK CABLES1 TAF6L IRF3 MAPK11 TEDC1 TMEM131L PKM SEMA4B CDC42EP2 JAM3 NPDC1 GHR DLL3 ZBTB39 RFC3 CDC42BPA NIFK KGD4 NCEH1 PRDM8 FBXO4 DYNC2I2 ZNHIT6 ILRUN MAPK8IP3 SLC2A4 IGFBP4 STK24 ZBTB44 A4GALT COL1A1 SEMA3B SEPTIN9 CTSZ H6PD ADCK2 AKAP1 ZNF641 CFD IGF1R PLA2G6 LIPE IFRD1 RPL26 SECISBP2 DHRS7B CITED2 MAD1L1 CDCA2 TRPC4AP ADAMTS5 WDR44 MUC4 FCGBP ROCK1 COLGALT1 DMTN MYO9B CCN1 PXDC1 DSE LFNG HACL2 NASP SLC20A1 HOXA5 MIER1 ASPH ATP8B2 CYB5R1 RRP1B GPSM1 ARHGDIA ERO1B ASAP1 FLCN DPYSL2 SLC27A1 CD14 ETNK1 SH2D5 ZNF672 TSPAN5 DIAPH3 TRAPPC6B ZYX REV3L BRD3 NKIRAS1 EHHADH AMOT FLI1 CRIP2 NREP CYTH3 ICAM1 SYT7 IMPDH2 PDE4DIP B4GALT1 LHFPL6 RAVER2 CELSR3 ARHGEF3 OSBPL5 MYG1 GLI3 TMEFF2 METTL27 PTH1R TIMMDC1 PLD2 NOL3 LPIN1 TP53INP2 CDC42EP1 TBX18 HAPLN1 HSF2BP ARK2C ADCY6 ACOT2 CDC37 EFEMP1 PRKCSH CRISPLD2 SLC9B1 ACLY SAMM50 RBM14 DAPK3 RRS1 DDHD2 CITED4 MTSS2 SORBS3 ITPR3 HEPACAM STAP2 NKRF CACNA2D3 BID ITGB3 PPM1F PYCARD DOCK2 TTC39B ANKRD11 ABLIM2 ZNF598 CDC27 ABLIM1 ATP13A2 KIAA0040 TENT5A FCRLB TAF5 KIFC1 ETS2 PARP16 SPTBN4 GRAMD4 USP53 ARHGEF19 RAI14 TMTC2 MARCKSL1 STAT5A BRI3BP SH2D3C TMLHE EMILIN2 PTGER2 OSR1 TFAP2A EPHB2 DAGLA TMSB15A RAN RADIL ABCA2 FUT8
Column: 12263_2020_680_MOESM2_ESM.xlsx-Table_S2-Unnamed_1
Caption: identified methylation patterns at different time points during the course of adipocyte differentiation. At **1**  Additional file 2. Supplementary tables

Genes (1265): SEPHS2 CHD1L TRPC4AP ACSS2 HPRT1 DIAPH3 SLC48A1 SPINT2 HNRNPM SPC25 HEPACAM LEP EPHA2 INAFM1 IRX3 HEY1 RBM38 DNM1 F10 DNHD1 C12orf57 SYVN1 TENT5B TMEM91 MAD1L1 HDAC4 SH3PXD2B NTAQ1 FAM219B NDRG1 CD14 C10orf90 CD47 RNF19A ARPC4 MYOM1 ENKD1 FBL STOM LASP1 DPY19L1 USP33 ADORA1 OSR1 CLDND2 CPSF1 TFAP2A PALLD TOMM34 OXCT1 CTSD OGFOD3 PLXND1 YWHAH SLC27A1 MYG1 ANKRD24 PTH1R CEMIP2 SLC44A1 CS HAS2 DHRS12 SDHA FMN2 FEN1 SLC25A42 CTSB CLBA1 DTWD2 HMGA2 NECAB3 DOCK2 COL5A1 GPT REXO1 LSS BCAR1 EBF1 RRM2B FKBP14 CRIM1 LTBP2 ZNF324 NREP GNB2 SLC9A3 SLC2A4RG PLEKHG6 ADAP2 VEPH1 FCRLB PPP2R5A ITM2C SLC26A11 GFM2 EBNA1BP2 PLD2 ASAP1 CCP110 NIFK DUSP23 RCOR2 NCOR2 TPD52L2 FAM107B SAMD14 ABCB8 C3 CHST7 PRRX2 FGF13 ABHD18 ZBTB39 OSBP2 EFEMP1 PRDM4 COX17 P2RY11 CBX1 PMP22 LMO4 OSBPL5 NRIP1 ACOT2 SERTAD1 ASPHD2 DTX3 TTLL7 DUSP14 NKRF STK10 IMPDH2 RAVER2 ITGA7 STAT5A DYNC2I2 MYB TENT5A ACAA2 PPP1R13L DCAF15 DIP2C KRT7 ASAP2 TBX2 EZH2 SPAG4 RPUSD1 BMS1 CENPT CFAP97 IDH1 ZNF436 H6PD NHP2 PFN1 MCL1 FKBP11 GPX3 ANKRD11 ECH1 MAOA KITLG PRDM1 CHRDL1 KATNAL2 IDS MAN1C1 NXN ZBTB44 PELO DSE HLX DDHD2 SH3PXD2A APAF1 MOSPD2 RRS1 USP53 RUNX2 AK5 MLXIPL LAMC3 DDRGK1 SIVA1 RAC1 RBM14 MYL5 GSTO1 RCN3 ABLIM1 ATP2A3 GLI2 ADCK2 ACOT6 SIM1 MAP4K4 PRR7 MYO10 ACVR1C ACOX1 HCFC2 DDO CDC42BPA SGMS2 SLC11A2 WNT5A HSPA4 SAMD4A MTSS2 ICAM1 MIER1 HSD17B8 CNTROB SEMA3B SLC12A6 MFAP2 POFUT4 EHBP1 SLC6A15 BUB1 COL16A1 CSAD ATP13A2 MARCHF2 JAKMIP3 GHR CPT1A CAPN2 TXNRD2 FLI1 SMAD6 SPTBN4 ABCA3 PSME2 CITED4 METRNL ADGRV1 ACAT2 MAPK11 NOC3L SNRPA1 DTX1 DOCK1 EMILIN2 PARM1 CYB5R1 CTTNBP2NL MICAL1 FANCE NHLRC3 RET POLE3 FBRSL1 FBXO25 EVC SPTBN2 FAM89A VKORC1L1 SCAMP1 H3C4 ITPR3 ZNF74 CDH4 SURF6 H2AX PPP1R12A NOTCH3 APPL2 GATA2 ZEB1 NDN ASPNAT EFHD2 GPR137 MAPK8IP2 SPRY1 GPR37 CDH11 TSPAN9 IQCK TRERF1 MEX3B OSR2 WNT5B BRI3BP NDUFAF8 COL4A2 ABR LPCAT3 CLYBL TOLLIP UXT RNASEH2B RPS15 IGF1R SLC67A1 ARHGEF10 LRRC32 FNDC1 TNFRSF10D ATRX PTPN22 VAC14 DOCK6 NMRAL1 FIBCD1 SLC22A3 SLC25A37 WASF2 MXRA5 NRXN2 RADX TRIM13 STX11 BCOR HAGHL PPP1R9A DZIP1 RGS19 ZNF135 TSEN54 MAPK8IP3 ARHGEF19 SEMA4B TNFRSF21 NAV2 ZNHIT6 GLIS3 CIP2A THRA FBLN7 MSI2 SLC35D4 KCND2 SEPTIN9 MAD2L2 DKK3 THEM6 UST DHRS7B TLCD4 MPC2 REV3L MYH9 CACNA2D4 CDKN2C SMTN TMEM50A ANO10 TBX18 MKNK2 PTMA CKAP4 OSBPL6 DDX28 PFKP ZCWPW1 PPM1B LRIG1 ZNRD2 ZNF672 TRIM27 ARHGDIA CA12 ABHD6 BCL10 RFLNB KIF9 POLD3 CCDC69 SMCO4 RLIG1 NOP53 RASSF1 NMUR1 POGLUT2 NAA16 SYT7 GPX4 NDUFAB1 PITX2 BCL11A GJC2 CHTF18 NOL3 TRAF2 IVD CLK2 AFG1L SCUBE1 REPS2 NXPH4 B4GALT1 BIN3 STARD5 ETNK1 ASAH1 NOX5 PTER SPOCK1 FHL2 ECE1 ZBTB16 OTUD5 MID1IP1 KDM6B GLRX2 MTMR14 DUS4L TSR1 MAN1B1 NELFB THYN1 SGTB CENPF NOP16 PSMC3 NT5E HDAC7 IKBIP DYRK1B KIF26B TRPM4 RRM1 SOBP FBXO10 PARVB WAPL DKK1 SQSTM1 WTIP R3HDM4 KIAA0040 BCL2L10 LHFPL6 SHFL PDXK INTS6 EHHADH FAHD1 CHKA ATP7B PLA2G6 CELSR3 VASH1 LYPD1 AP5Z1 GNAI2 ZC3H4 ERICH1 CASZ1 SSX2IP PLA2G12A AHR TBKBP1 ANKS3 ANLN UBC USP24 GBGT1 GAPDH PI16 SSTR1 RRP1B METTL26 SORBS3 TMLHE PROSER2 NANS GLI3 CLIP2 RTN3 LPIN1 AMOT C9orf50 TNFRSF25 CRLF1 MBP GSTO2 SMC4 FGFR1 NFIA HMOX1 CRABP2 TRAF6 STC2 NECTIN2 RBP1 PSD3 SAAL1 SLC7A5 FLNA PRPF19 SLC4A4 RAB11FIP3 H2BC11 BUD31 METTL27 TP53INP2 RPLP1 RPL5 ZFP69B EVA1B SCMH1 CENPV PTHLH KIF1B CHST10 RIGI MECR MASTL RADIL CPE NMNAT2 CDC42EP1 SLC45A1 DLL3 SLC15A3 PHETA1 DCBLD2 PRMT5 MCM5 ODC1 COX5A NLN FUT8 CYBA NTM ADAMTS9 CABLES1 WDR44 SWI5 C12orf56 TMEM204 HOXC4 ATP6V0B PLD6 CD46 FANCA ABCA2 MRPS12 FCGBP TFPI2 DIRAS3 RAB38 PEBP1 CDCA2 ABCA1 MAN2A2 SMAD7 MKKS TBX15 HEG1 HAPLN1 GRAMD4 RAB33A DHX33 CENPM SFXN3 ACOT1 A4GALT CEP70 SLC19A1 ABCC10 ABLIM2 NCAPG2 SLC5A6 GIT2 DMTN PKD2 RNF220 RBMS1 ELOVL3 HAUS1 NPC1 SH2D3C CD9 SIRAL2 TSKU NASP RNF126 RASA2 FAM43A EIF5A2 NFE2L3 CCDC34 NOS3 TRAPPC6B EHBP1L1 PPM1H NUDT1 ISLR DGKI RARA RHOC SREBF1 HEXB TEAD3 TDRD7 CDK17 SVEP1 TBC1D16 MAP3K3 TMEFF2 SEC16A CYTH3 GLCCI1 ELOVL5 FECH GDE1 SEC14L1 TRIOBP NLGN1 KIFC2 VOPP1 ETS2 IRF3 MARCKSL1 TAF5 CABIN1 PTPN14 ZNF219 LDAF1 TSPYL4 CTHRC1 ARL4D PRUNE2 GTF2I RGS7 SPON2 ERO1B SMARCD3 CTSZ BTAF1 ACBD5 ANTXR2 CDH15 SF3B2 FLCN STEAP3 CBX4 CITED2 AP2A2 TGFBI RBP4 WWC3 LIN9 RGL2 MRC2 OPCML RELL1 KCNK2 PTGER2 ERBB3 TMEM50B BCAT1 APCDD1 PPRC1 LRRK1 KCTD5 SPHK1 CDCA8 TEDC1 EMP3 PAXIP1 RUNX1 CCSER2 ZNF668 BEND7 DUSP3 MTERF2 ATP6V1A FBN2 MAPK1IP1L TSHZ2 PDLIM1 TUBB3 MMAB ABHD17C RAI14 IFFO1 FXYD5 RPL26 THSD4 SLC2A6 ATL2 RBM7 ROCK1 PARP16 ATP5IF1 ACTN4 PLCD3 LFNG DONSON PDE4DIP TMEM131L ATP11A MND1 STX1A PRKACA KLHL29 SCN9A ZNF641 ATP8B2 SLC16A3 LSM2 ORMDL3 CEP164 TRIB2 F8 AGPAT5 STK40 DUT PANK1 SLC2A4 TRIP10 TPI1 MAZ CRYL1 RNF115 TSC22D1 SAMM50 OLFM2 BDNF NRM GLYCTK CANT1 GNG12 NUP85 DAPK3 SLC10A7 MFAP3L CLCN7 SIRPA RFC3 NAPRT FGF2 GLUL GALK1 TMEM44 NDC80 ABCB9 CHD3 NRSN2 EFNB2 STK39 DAGLA CLCN6 PPM1F CRLS1 OAF MICA IGFBP4 GADD45GIP1 NEK7 RPS6KA2 BRD3 NDST1 LIMK1 GPR62 PRRT2 ALDH2 TNFRSF10A ADRA2A CEP85L FPGS TMSB15A COQ10A LTBP3 KCNB1 KIF4A STXBP5 TIMMDC1 COLGALT1 AKAP1 FN1 GAS1 FHL3 NRP2 CDO1 AKAP13 NDUFS2 LEPR HACL2 ZBTB20 LTBP4 ADAM17 COBLL1 NPDC1 CDC42EP2 VAMP5 ERBB2 SCAMP4 DTYMK FANCI PSMG4 MEF2D PTX3 HAGH UFSP1 MMP15 MSN ETFDH KCNMA1 TMTC2 PRDM8 NAMPT EDNRB ADAP1 RAI1 CRCP HERPUD1 GYG2 PMVK RFESD CLSTN1 SYNRG WDR76 PCCA SLC1A3 WWP1 STX2 GATB LRRFIP2 PALM2AKAP2 ILRUN GAR1 ALYREF CSGALNACT2 ITGA11 ZNF598 CCT7 RAB29 RNLS EBF3 ITGA3 RASGEF1A TNS2 DHDDS DFFB SHROOM3 SMARCC1 CYFIP1 HECTD2 SIRT2 ZBTB42 H4C5 MT1X FLYWCH2 MMP14 ABHD1 HILPDA EHD4 PRR5L MAP3K8 AP3B1 ST3GAL6 CREB3L2 BBS9 RPS7 PTPRK HMGN1 ZBTB7B C11orf71 LRP1B GYS1 TFDP1 YWHAG SPEG NADK SRFBP1 MAGED2 CMTM6 PDLIM4 PDLIM7 DKC1 RAN FIGN IGFBP6 HMGCS1 AIFM2 CCNB2 SPACA9 C15orf61 CACNA2D3 CDC42EP5 ANKRD52 FBXL8 TMEM143 PPFIBP2 JUP ITGB3 CXCL12 BEGAIN RRM2 FANCB CDC27 MCM10 FRS3 PHGDH UVRAG CACHD1 CHST3 PPP1CA C14orf180 CAPZB DTX4 USP1 SLC22A4 SECISBP2 FSCN1 ALCAM CDC42EP3 ERLIN1 WDR70 SLC29A1 MGAT3 AKT3 NCAM2 MTMR4 ABCG1 TAF6L NTNG1 PPIF ID3 FGFRL1 WDR1 PORCN CASP3 CCDC167 COL12A1 PIP4P1 GPC4 NR2F1 HOXB3 EHD2 MSRA CDK1 ZNF343 LTA4H OLFM1 ENAH TNFRSF12A CTDSP2 H3C7 GABARAPL1 PTDSS1 CHST14 APLP1 RPS6KA4 EXOSC9 KIF11 SLC2A5 CERS5 PREX1 CCNA2 QDPR FXYD1 ADCY4 IRF8 SDAD1 RNF212 POLR3C NDUFB1 BARD1 CA5B MTARC2 ADRA1B S100PBP COL5A3 LYPLAL1 TWIST2 COL18A1 MSC ASPSCR1 GPSM1 SHMT1 RTL5 SRPK2 PRKCA DENND2B PRKCSH TMEM87B DBF4 TSPAN5 MNT ATAD3A RPL8 PSKH1 CFD FSTL1 SLC25A33 LY6E KDM1B HIVEP3 SNCAIP TKT HEATR5B MRAP UBOX5 CRIP2 PIGP TSPAN13 EYS PCNX2 SYNGR1 MYO9B F8A1 SGTA COXFA4L2 TNFAIP8 PAIP2 FANCC GPSM2 NTRK1 DHX37 ROR2 AGRN TTC39B DPYSL2 NCK1 MEIS2 ADAMTSL4 PKM NCKAP5 USP10 GCOM1 RHOBTB1 LITAF TNFRSF1B ADARB1 PHC2 ETFRF1 LTC4S PCBD1 ACADSB ARHGAP23 ODF2L S100A11 DTNB ITGB1BP1 PYCARD FBXO4 CSTF3 STK24 PDGFRA ELOVL6 PLXNB2 ASPH ZC2HC1A DLG3 MVK C12orf75 TSPAN3 RBCK1 CDR2L SLC35B3 KIFC1 BYSL RBBP8 STAP2 ANTXR1 TMEM120A APMAP CCDC74B HNRNPA0 KLHL21 HOXA5 C6orf52 HNRNPR KPNA2 SCD5 FBXO8 ACO1 PML CDC37 ENOX1 GRK5 AKR1B1 SLC20A1 POTEF ARHGEF3 PNRC2 RAB23 KGD4 PDK2 PRAF2 ZNF469 LAMA1 CA13 DNAJC28 EPHB2 RSPH10B2 IPO4 CDK5R2 DYNLT5 IFRD1 HSD17B4 FUCA1 MANBA CYP26B1 MRTFA MRGPRF PLXNA1 MCOLN3 TMEM237 RND2 C1orf115 CCN1 HSF2BP C1QTNF5 HERC4 PIK3C2B SGK1 KLHL35 PCDHGC3 MUC4 CHPF EFCAB6 GJB2 HGS BMPR1A MYL12A ELF2 NHLH1 ANKLE2 SCP2 STK26 EFNB3 THOP1 MT1F FASN MOGAT1 STAG1 COL6A1 KRI1 PXDC1 SLC44A2 VAV2 SCARF2 KLC4 EIF4A3 GFRA1 ARL3 NCEH1 NR1H3 RPL13A ILF3 FNIP2 SPATS2L SUGT1 HMBOX1 TMEM69 NPR3 BID COL1A1 B4GALT4 RTTN DLGAP4 TGOLN2 JAM3 FKBP9 ACSL1 OPLAH ADCY6 ADCY3 ARK2C ADAMTS5 SPIRE2 TTC12 RAET1G SYDE1 TRIM33 MTHFSD PRR16 ZDHHC8 SLC9D1 RREB1 LRRC42 KCTD12 CEP55 PMEPA1 BOC ACLY BCL6 PERP SPRED2 SLC35C1 DPYSL4 MAGI1 PPARGC1B PPP2R5C SLC9B1 GPC3 SNRPF MAPRE3 THBS2 PTBP1 LIPE APOE ADPRHL1 STT3A ERI1 ZDHHC14 HLA-A ATAD5 SORBS1 ASCC3 PYGL MSL3 CLPTM1 NKIRAS1 TRIB1 CALHM2 COLEC12 TRAPPC1 ZNF827 PXDNL USP48 HOXD8 IQGAP1 PGM1 EFNA3 PPP1R18 UBP1 TMEM164 MAL2 GNG10 FLRT2 HMCES AOPEP CAD NRN1 PCNA ZYX CRISPLD2 TLE2 IRS1 VASP PPP6R2 RRAGD MLKL SFRP2 MEGF6 NEXN GRAMD2B ACOT7 PTGER1 FXYD3 NFKBIZ UBE2S TNS3 SLC7A14 PLPPR4 B3GLCT EMILIN1 SLC7A1 NCOA3 SH2D5 CSMD2 TMEM144 CTNNBL1 DUSP11
Column: 12263_2020_680_MOESM2_ESM.xlsx-Table_S2-Unnamed_9
Caption: identified methylation patterns at different time points during the course of adipocyte differentiation. At **1**  Additional file 2. Supplementary tables

Genes (21): BCL6 CTSD PDE4DIP ZBTB42 MAD1L1 ELOVL3 STK40 CHD3 IGFBP6 DDX28 ANKRD11 MAN2A2 HDAC4 BEND7 RARA CDC42EP3 PRR5L NFIA RPS6KA2 MYO9B SLC7A5
Column: 12263_2020_680_MOESM2_ESM.xlsx-Table_S5-Wahl_S_Drong_A_Lehne_B_et_al_Epigenome-wide_association_study_of_body_mass_index_and_the_adverse_outcomes_of_adiposity_Nature_2016
Caption: identified methylation patterns at different time points during the course of adipocyte differentiation. At **1**  Additional file 2. Supplementary tables

Genes (39): ETS1 ABCA1 PRKCA STAT3 RAC1 MET NFKBIA MYC HIF1A RAN CREB1 CITED2 TP53 EP300 BID STAT4 EGR1 SMAD3 NFKB1 EIF2B1 STAT5A APAF1 MEF2D NR1H3 SP3 SREBF1 ELK1 ICAM1 SRF PCNA HSD17B4 ROCK1 TWIST1 NCOR2 MAPK9 YY1 ETS2 RXRA HMOX1
Column: 12263_2020_680_MOESM2_ESM.xlsx-Table_S6-Unnamed_7
Caption: identified methylation patterns at different time points during the course of adipocyte differentiation. At **1**  Additional file 2. Supplementary tables

Genes (473): YWHAH ODC1 CITED4 NASP VKORC1L1 USP53 VAMP5 HOXA5 PRDM1 FBXO10 SORBS3 MPC2 RPS15 NUDT1 RADIL CCDC167 AP5Z1 COLEC12 OXCT1 CRABP2 HSD17B8 FECH RAB23 OTUD5 CEP70 UBP1 EHHADH CFAP97 TOMM34 SCARF2 KCNB1 PREX1 TIMMDC1 MSC MAP4K4 NCAPG2 AKR1B1 SLC25A33 DKC1 HMCES ANLN ELOVL5 HEXB WDR70 S100PBP WASF2 SPAG4 CTHRC1 RAB29 GFM2 MAN1C1 GLCCI1 EHBP1 FSTL1 ZC2HC1A NKRF AFG1L ANO10 CAPZB CDCA2 METTL27 KIFC2 SIRAL2 USP1 RBCK1 ECH1 SGTA FLNA ZBTB7B BIN3 ROCK1 DTWD2 TNFRSF10D ASCC3 ATP6V0B CTSB STXBP5 GPC3 EVC FANCE IRF3 CIP2A RPS7 INAFM1 PALM2AKAP2 H2BC11 DNAJC28 PTPRK GATB HOXD8 EMILIN2 CHST7 PRR7 EXOSC9 FGFRL1 RASA2 ACSS2 LY6E MARCKSL1 PAXIP1 CDO1 SLC2A5 RNF126 MAPK8IP2 SLC22A4 APMAP MEF2D IMPDH2 DFFB PPP1R18 RAB33A PDLIM7 STK40 TRIB2 NIFK CA5B PSMG4 NTAQ1 LPIN1 GPR62 BCL10 SCD5 GNB2 PTMA SWI5 PELO TWIST2 FKBP14 EZH2 PAIP2 SGMS2 TSPAN5 REV3L FIGN KIF9 PLA2G12A RASSF1 PLXND1 UFSP1 STOM ADCY3 ZDHHC8 NRM SMAD7 BBS9 SH2D5 MXRA5 SMC4 COL16A1 REPS2 NRP2 BUB1 H3C4 H6PD ZC3H4 KIFC1 APCDD1 CCT7 SCP2 DSE NDUFS2 STK26 HNRNPA0 DPYSL2 SPACA9 TFAP2A GPSM2 CENPM NCK1 IFRD1 MYL12A ABLIM2 ADGRV1 C9orf50 ANKRD24 TXNRD2 BARD1 FXYD5 KIF4A NANS CABLES1 ITPR3 ZNF436 PIGP WDR1 DONSON HSPA4 TGFBI NLN GHR MSL3 ZNF135 DUSP11 DYNLT5 LRRC42 NHP2 CTSZ SPON2 SLC44A1 TMEM131L SDHA HAUS1 FPGS DPY19L1 MGAT3 MYB LEP SMARCD3 MCL1 MKNK2 ZFP69B MOSPD2 DCBLD2 FANCB WTIP ACAA2 MAD2L2 GATA2 RTTN CENPF CDK5R2 CCNA2 RRM2 ZYX C6orf52 ACAT2 POLR3C GBGT1 NOP16 RNF115 SMARCC1 SLC19A1 HLA-A ADCK2 NAMPT RRM2B ADAMTSL4 DUS4L NCAM2 SPC25 RTL5 DMTN STAG1 TBX15 SNCAIP EVA1B DBF4 ILF3 NPDC1 SLC10A7 AHR CEP85L MFAP2 NREP SCMH1 CRLF1 PRUNE2 TMEM164 COBLL1 ENAH CD14 CACHD1 HMBOX1 REXO1 SPATS2L PLXNA1 CITED2 BYSL ASPH FRS3 STC2 ITM2C KIAA0040 FAM43A MRTFA GLYCTK SVEP1 IDH1 GYG2 RELL1 S100A11 MAGED2 PRRX2 NCOA3 SLC29A1 SDAD1 SPEG TNFRSF25 TMEM50B EFCAB6 NADK TDRD7 RADX KLHL21 ILRUN TBX18 ERI1 GADD45GIP1 OLFM1 CPE HNRNPM SLC35D4 OLFM2 HEATR5B TENT5A SLC20A1 ST3GAL6 MICA AGPAT5 GTF2I RRS1 FNIP2 SGK1 CDC37 GAS1 FBXO4 RHOC SEMA3B ATP6V1A PSD3 ARK2C ALCAM NMNAT2 IDS BID KIF1B CLIP2 PMEPA1 MIER1 CHPF HMOX1 TENT5B STK39 RAC1 NAPRT ZNF74 HNRNPR ACVR1C MID1IP1 CDC42BPA GLIS3 PRKACA TNFAIP8 ADAMTS5 DYNC2I2 TSPAN13 NECTIN2 WDR44 CLCN6 PDLIM4 CREB3L2 DLG3 AK5 RGL2 ADORA1 SH2D3C MARCHF2 MTMR14 AMOT ECE1 TRAF2 KDM1B ABHD6 TMEM237 DOCK2 MAGI1 TNFRSF1B UBOX5 KRI1 TKT MICAL1 ZCWPW1 CHD1L MAPRE3 PTDSS1 RNF19A HACL2 LYPLAL1 GYS1 FHL2 FAM89A LFNG PXDC1 NRN1 PHC2 MFAP3L EBNA1BP2 EYS H3C7 DDHD2 PDE4DIP BCL11A NLGN1 RREB1 CLDND2 ICAM1 SGTB RFESD SECISBP2 ACO1 PARVB MOGAT1 EPHB2 DUSP23 PLPPR4 RUNX1 CTTNBP2NL ANTXR1 SRFBP1 TRIOBP ADAP1 HAS2 RAET1G HAPLN1 ODF2L TMEM87B TMEFF2 PTPN14 F8 USP24 HMGCS1 SIRT2 B4GALT1 CHRDL1 PTBP1 CMTM6 NFKBIZ NFE2L3 CEMIP2 SLC4A4 STX1A ADAM17 ETFDH COL5A3 FXYD1 SPOCK1 RAVER2 R3HDM4 SFRP2 PTH1R GPX4 COX17 PMVK RGS19 PPM1B HEG1 KLC4 TP53INP2 IRS1 SERTAD1 EFHD2 MLXIPL LIMK1 PORCN ASAP2 NPR3 EBF1 TNFRSF10A NDRG1 SCAMP1 GPR37 MSN OSBPL6 TSPYL4 FANCC DHDDS NOP53 DGKI PRKCSH HMGN1 RBP1 PALLD F8A1
Column: 12263_2020_680_MOESM2_ESM.xlsx-Table_S7-Unnamed_0
Caption: identified methylation patterns at different time points during the course of adipocyte differentiation. At **1**  Additional file 2. Supplementary tables

Genes (72): PRKCA ERBB2 GHR NAMPT YWHAG BMPR1A PCNA IDS EFNB3 C3 CRLF1 CTSZ ERBB3 CXCL12 TGFBI KPNA2 GPC3 EPHB2 CFD IGFBP6 EPHA2 APOE DKK3 BOC GAS1 FAM107B MRC2 BDNF HAPLN1 MAPK11 NTRK1 SPHK1 SIRT2 RPS7 GFRA1 FGFR1 EIF4A3 MMP14 ITGB3 CA13 COLEC12 CDC37 ECE1 PRKACA STX1A CASP3 LAMA1 RBP4 IGFBP4 TNFRSF1B RAN DKK1 SGTA PTHLH COL18A1 TNFRSF10A TPI1 CCNA2 CHRDL1 RAC1 ADAMTS5 ICAM1 LEP JAM3 PKM IGF1R THBS2 FGF2 OPCML TNFRSF25 MICA LTA4H
Column: 12263_2020_680_MOESM2_ESM.xlsx-Table_S9-SymbolReannotated
Caption: identified methylation patterns at different time points during the course of adipocyte differentiation. At **1**  Additional file 2. Supplementary tables

Genes (68): FAN1 RSF1 SETD3 NEURL1B NUFIP2 ATF2 MBD5 KLF14 H1-3 AASS AFF1 C6orf47 DLG3 SEMA3C TRIM27 CHD1 OR4A15 GCG HDAC4 WNK1 BEND2 HLA-DRB1 NARS1 CYLC2 ABCC5 SORCS3 ARL14EP CARD11 TMEM184C NUP85 IL26 TAF7L SLC9D1 MACF1 DENND3 NALCN LNP1 NCAM2 RPL21 GULP1 NEK7 TENM2 ATP9A RSL1D1 ARHGEF12 SLC20A1 TNFRSF19 SKAP2 UBR4 BCAT1 TLN2 YWHAZ ZNF443 FOXP1 CLEC16A BTAF1 COX6C COL5A2 ZNF518A PYROXD1 DBT ADAM7 PGD COL1A2 ACER3 COX10 STX6 KCTD3
Column: 12263_2020_680_MOESM2_ESM.xlsx-Table_S10-Unnamed_8
Caption: identified methylation patterns at different time points during the course of adipocyte differentiation. At **1**  Additional file 2. Supplementary tables

Genes (26): RPL21 MCL1 SETMAR NCAM2 DBT FBXO21 NUP85 DLG3 C6orf47 PYROXD1 PHYH NALCN ARL14EP BEND2 SLC20A1 NUFIP2 LNP1 SLC9D1 BCAT1 NARS1 SKAP2 MKLN1 KLF14 COX6C TAF7L YWHAZ
Column: 12263_2020_680_MOESM2_ESM.xlsx-Table_S11-Unnamed_1
Caption: identified methylation patterns at different time points during the course of adipocyte differentiation. At **1**  Additional file 2. Supplementary tables

Genes (219): COTL1 IL18BP DYRK3 MMP2 FGF5 BST1 PES1 MMP1 NAPA DPT CA2 PLAU LTA CCL8 CXCL5 CCN2 IGF1 SELP SEMA3A TXNDC12 DCN ESM1 APP CD36 LMNB1 MMP3 ADAM12 CBX5 MDK CCN4 ULBP2 BMP1 MET LRP8 BGN ENG ROR1 IL25 PTGS2 GOT1 PLAUR FABP5 FST PRSS3 RPS3 PLCG1 CLEC11A BMP6 KLK3 TPM1 IL1B IL16 LY96 PROS1 IL4R PDGFRB DCTPP1 ACVRL1 MST1 CAMK1 TPM2 EIF4G2 TACSTD2 CXCL6 ADAM9 RPSA ANG MAPT HSPA1A FN1 F10 CDH6 POSTN LIFR CXCL1 MAP2K2 SERPINE1 UCHL1 NME1 TFPI TGFBR3 TNFRSF6B CCDC80 CFB EDA2R COLEC11 FAP XRCC6 P4HB CAPG PRSS1 GDI2 COL8A1 IL13RA1 TK1 PAK6 GREM1 FGF9 GSN PGF ADAMTS1 HP PLAT NID2 NGF IL7R TGFB3 FCN1 SPINT2 TNFRSF11B MAPK3 ACY1 EEF1B2 IGFBP3 NRP1 MATN2 PSME1 PLK1 RGMB NTN4 SAA1 TIMP3 SIGLEC7 MASP1 TGM3 POR HNRNPK TEK HSPA8 CDNF EIF4EBP2 IGFBP5 CLIC1 SEZ6L2 LBP ASGR1 EPHB4 H2AZ1 C1R AURKB TF TIMP1 FCN2 TGFB2 C8A PDCD1LG2 PRDX1 BCL2 IL6ST CCL5 TPT1 PRKCI CCNB1 NTF3 TNFAIP6 CCL2 ARSB SHBG SSRP1 LAYN ECM1 CTF1 TNC PAPPA CDK2 ACAN SERPINE2 ETHE1 LGMN HMGB1 SERPING1 IL1RAP CADM3 IL6 CAPN1 FGF1 LTF CKB IGFBP7 HSD17B10 CTSH CD109 BIRC5 F5 LYN CXCL8 MATN3 HNRNPAB EPB41 GDF5 ITGB1 APOB CDK5 EPHB6 FGR DBNL CCL20 CHEK1 PA2G4 ITGAV IL1R1 THBS1 AGT GSTP1 ICAM2 TPO GFRA2 RPS6KA5 MFGE8 RPS6KA3 POMC LY86 CYCS HIBADH IL17D NAAA DSG2 H1-2 CHEK2
Column: 12263_2020_680_MOESM2_ESM.xlsx-Table_S12-SymbolReannotated
Caption: identified methylation patterns at different time points during the course of adipocyte differentiation. At **1**  Additional file 2. Supplementary tables

Genes (10): JUNB STAT3 SP3 RXRA MET HIF1A TP53 NFKBIA EP300 MYC
Column: 12263_2020_Article_680.nxml--TF
Caption: shown in Table 5, and all the pathways can be found in supplementary Table S**6**  Statistics for the genes identified by the NASFinder as involved in the TF pathways. These genes show significant changes at 384 h in their methylation level and gene expression. Four of them are differentially expressed also at the proteomic level. Changes between 384 and 0 h are displayed for each studied omics, together with the adjusted p value. The region on the gene where the DMR was found is added in the tableABCA1APAF1BIDCITED2ETS2HMOX1HSD17B4ICAM1MEF2DNCOR2*NR1H3PCNAPRKCARAC1*°RANROCK1SREBF1STAT5A

Genes (16): HSD17B4 STAT5A PRKCA SREBF1 HMOX1 CITED2 APAF1 ICAM1 MEF2D PCNA RAN ETS2 NR1H3 ROCK1 ABCA1 BID
Column: 12263_2020_Article_680.nxml--Gene

Paper: PMC7691080
